Paper: PMC4077347
Gene lists read by software from the paper's tables and supplementary files (Rummagene). Names were converted to human gene symbols, whatever the organism studied; row order is not kept.

Column: v1.xml-Table_1-Mutated_Gene
Genes (5): ADA AK2 IL2RG JAK3 MCM4
